Source: Rummagene, which extracts columns of genes from supplementary tables. Genes are given as human symbols even where the study used another organism, and not in the table's order.

Genes (6): EVC2 GATA4 MYBPC3 MYH11 SOS1 TLL1
Column: v1.xml-Table_1-Gene

Paper: PMC5412122
